Paper: PMC12073333
Source: Rummagene, which extracts columns of genes from supplementary tables. Genes are given as human symbols even where the study used another organism, and not in the table's order.

Column: nutrients-17-01445.nxml-Table_1-Gene_Symbol
Genes (10): LDLR, LRP1, PCSK1, PCSK1N, PCSK2, PCSK4, PCSK5, PCSK6, PCSK7, PCSK9
